Gene lists read by software from the paper's tables and supplementary files (Rummagene). Names were converted to human gene symbols, whatever the organism studied; row order is not kept.

Genes (6): ADAM20, SPG7, APOE, TOMM40, NECTIN2, OCA2
Column: 401_2024_Article_2778.nxml-Table_2-Gene; 401_2024_Article_2778.nxml-Table_3-Gene

Genes (8): TOMM40, APOE, NECTIN2, ADAM20, OCA2, SYNDIG1L, SPG7, VRTN
Column: 401_2024_Article_2778.nxml-Table_4-Gene

Genes (7): VRTN, SPG7, ADAM20, NECTIN2, TOMM40, APOE, SYNDIG1L
Column: 401_2024_Article_2778.nxml-Table_6-Gene

Genes (5): ADAM20, NECTIN2, TOMM40, SPG7, APOE
Column: 401_2024_2778_MOESM1_ESM.docx-1-2; 401_2024_2778_MOESM1_ESM.docx-3-2; 401_2024_2778_MOESM1_ESM.docx-4-

Genes (52): AVIL, NOL4L, SSH3, SARAF, NHERF2, AP3D1, TRIM2, GPC1, PLEC, TNXB, ALPL, ZNF621, SYNPO, BCAR1, NR1H3, HK2, SUGP1, HDLBP, TMEM94, CNGB3, FBXW5, ITGB4, XRCC3, RNF207, GFAP, RALGDS, KCNQ2, ACAP3, CARS1, ESD, RARA, NAPA, ARHGAP39, DLGAP1, RAB11B, CRIP2, FBRSL1, BRSK2, MNMIP1, SLC1A2, COL23A1, SGCB, GPX3, FOXK1, RADIL, BAIAP2, DFFB, RNF44, DSCAML1, VARS1, GRID1, SBNO2
Column: 401_2024_2778_MOESM1_ESM.docx-4-4

Paper: PMC11343944
